Paper: PMC6504664
Gene lists read by software from the paper's tables and supplementary files (Rummagene). Names were converted to human gene symbols, whatever the organism studied; row order is not kept.

Column: bsr-39-bsr20181650.nxml--Protein_name
Caption: showed that the E3 ubiquitin ligase VHL was a putative binding partner of GHET1 (**Table 1**)  The candidate binding partners of GHET1VHLHnRNPA1RPL6eIF4ANPMPRMT5RPS7
Genes (5): PRMT5, RPS7, RPL6, VHL, NPM1
